Paper: PMC3174957
Source: Rummagene, which extracts columns of genes from supplementary tables. Genes are given as human symbols even where the study used another organism, and not in the table's order.

Column: pone.0024395.s003.xls-Sheet1-Unnamed_3
Caption: = 3.8e-4, representing 3309 unique SNPs and 1399 unique probe sets, covering 1086 genes (**Table S1**)  The top cis-expression quantitative trait loci (eQTLs) in sputum samples from 131 ECLIPSE COPD subjects. Single nucleotide polymorphism (SNP)-probe set associations with FDR-adjusted p<0.05 are shown.(XLS)  Click here for additional data file
Genes (1013): SNX5 TIMM22 C6orf120 CCR3 GSTM2 IREB2 BMP7 HPD NIPAL4 NTRK2 CENPU PSMA7 EMC10 MEAK7 ACSM1 ATP6V1G1 OLIG2 WDR48 CHERP SMG7 ZNF568 AEN PBXIP1 FHAD1 DNAAF1 MFGE8 LARS1 NBPF3 LILRA3 CEACAM21 TXNDC17 MAVS SPG7 ABRAXAS1 LYZ CIAO1 TMEM9 ACTR2 DGKQ TAS2R19 LCN12 RRP7A CTSC SACK1D PGBD4 ATL2 PON2 RCAN1 NT5C3B GREM1 MMUT GLS MIA2 C9orf152 CALD1 EIF2AK4 USP22 BMP8B ZNF493 PTPRF GBP3 VEZF1 IGFALS FERRY3 SERTAD2 DLD CLHC1 CISD1 SERPINB9 JAK3 ANPEP HILPDA SLC38A7 FLVCR1 DAGLB PCNX4 ALDH8A1 MTERF4 ELOVL5 LIN52 RABEP1 TYW2 SLC67A2 CD101 POMT2 CCDC32 UBXN6 CCDC82 TMEM245 ECHDC1 WDR41 LURAP1 WSB1 CLEC4D YTHDC2 NECTIN2 FBXO7 VCPKMT BDP1 CGA PALLD RSL24D1 CCDC174 ACBD3 SETD9 FOLR3 RNF130 B4GALT5 MRPL21 IGSF10 SLC35F5 ZNF254 OSBPL11 CRIPT IFITM3 PAX8 MED4 TNPO3 QRSL1 KIF21B ACADVL CRHBP EIF2AK1 RAB5A EPS8L2 NBN ERICH1 TMEM176A LRRIQ3 FTSJ3 AP1S3 NUDT4 NMRK1 PRICKLE1 GADD45A ANGPTL2 DDX11 JRK MXRA7 CYP4F11 CLEC2B SSR1 SVBP ADPRM KHNYN ACSL5 FBXL3 NTPCR SCLY TCP11L1 MMP1 ITIH4 H3C6 NDUFAF8 TMEM45A ENC1 CYREN ZNF214 VDR LCA5 GNA12 PRDM11 RGR PIGC TAP2 PDK1 CLEC4C CDHR1 SPINK13 TTLL12 ST3GAL6 AKAP9 CAPN1 UBA6 RAD51C COA6 CDC42SE1 B3GALNT2 ABHD16A CNTLN SLC67A1 TES PIGF UBE2Z VPS16 AK2 C1orf56 ITCH P2RX1 BTNL3 ATXN1 ENOSF1 COL5A2 MRPL43 ATXN7 MUL1 DUSP18 TULP3 N4BP2L2 HBP1 KCNJ10 GM2A IRF1 ZKSCAN1 DCBLD1 TBC1D20 YBEY SUSD5 SNRPA1 TMF1 CD164 GGCX PGLYRP2 TRIM4 MND1 CPT1A CCNA2 RPP14 RAB40B COL13A1 PRR5 SENP6 C1D ST7L TFG SSR3 APC CASP9 FADS2 TMBIM4 PCSK5 PITRM1 SLC1A7 KCTD2 TMPRSS3 CHST13 NAPRT PDGFRB CYTL1 DDA1 SLC22A16 SLC23A3 MUCL3 ARG1 TMEM176B CRLS1 ARMC7 COPG2 FAN1 RBM6 PGAP6 AMDHD1 NBAS PIGZ SLC2A5 INPP5D LSMEM1 ADORA1 SMARCA2 MTG2 FCRLB SMAP1 RPS28 PDLIM5 FKBP1A METTL21A CRYZ VASH1 C9 TNFRSF11A NPL GSTT1 DCAF5 C4BPB TMED4 VMO1 MYH11 GSTM1 METTL4 ZNF862 PADI4 HEBP2 FAM3B NPRL3 KLKB1 GFRA3 CYBRD1 SHMT1 PMEL SERPINB11 NFE2L3 TRH OLA1 CDC42EP1 SAP18 NDE1 ERMAP ERI1 PAQR6 SUSD3 SNCA GTF3C3 DRC9 KLF2 PCDH8 NFRKB CRBN HHLA1 STAP1 LNPEP TAF1C F2RL1 MARK3 ACSBG1 STAMBP ROBO2 FGFR2 CLEC1B IFI27L1 NFXL1 ZNF709 TNFRSF10C LGALS2 LZTS1 NUP88 PNMA8A ARSA KRT24 DNMBP EAF1 MSANTD4 THADA ARNT APOBEC3B FOXK2 IL17D PTGR3 ASPH GPD2 WARS2 ATP1A4 CLEC2D ZCCHC2 AXIN2 MRPL54 PPT1 IGFLR1 DAAM1 IGHMBP2 ZNF334 GLIPR1 EEF1AKMT3 TLE4 HELQ FGFR1OP2 ABCF2 PPP6C TOR1B PCF11 KIF1B VDAC2 DRC8 PPAT TREML4 ADGRG3 PLEKHG2 SLC17A5 MCTP1 CCDC136 EXOSC6 MYO7B DEF6 KDM4C RPS16 DDX6 OR12D2 SYNJ2 CCNE2 CHD1L LRRC27 TMEM220 ZNF215 ZNF124 NOTCH4 RABGEF1 GPATCH11 VNN1 AASDH RAB38 LPCAT2 CLNS1A SEPTIN7 ZNF506 PADI2 INTS7 CPSF1 USP49 SLC12A2 CUL4A TSGA10 ANKRD10 FOXJ2 CDH6 ADNP LIN37 CC2D2B NUDT2 RIGI RPS27L CAPZB FBXL17 TPCN2 TMEM64 SCFD1 CREB1 TFIP11 PNISR SIRPB2 PRMT2 STMN3 NATD1 ZNF75A DISC1 ZNF417 UBE2L3 DNAJC8 PPP1R11 AGPAT1 SNAP29 RPL31 SNRPN C1orf122 TIPRL EIF5A CASP8 DHFR TMEM18 BKGD ZNF547 KDM4B USP12 PAM NDUFAF4 SIRT1 BIN3 ISCU SCRN2 TDRD3 PTPRS SEPTIN9 SIVA1 ELP5 PCMTD1 BRWD1 LILRA6 MTMR10 RALBP1 ITGA4 PDE6H GRAMD1A COPA SUCLG1 RECQL5 PFKL RNF138 FNBP4 TUBGCP3 SRSF8 H6PD SLC6A16 CHRNA3 SMYD4 MARCKSL1 AFG2B UCHL1 PYROXD1 NOP56 BPGM YEATS2 FXYD5 RNASET2 NQO2 HLA-DOA HLA-DQB1 GOSR2 LIAT1 KIZ SRSF6 ACCS NUDT12 FLT1 PSORS1C2 HAUS8 RAB2A TMEM135 CHRNA5 ATP9B NCSTN SNX32 FAM20A BOD1L1 CCDC77 TSPAN16 CASQ1 ORMDL1 TERF1 DALRD3 AGPAT2 TRAF3IP3 IMPA1 CIB1 MFSD11 HAUS4 ELAPOR1 PSMD6 FCER2 HLA-DOB STOX1 ALS2 AVL9 C4BPA PPIL3 CHAC2 PPP2R2D LGSN SERTAD3 HIVEP2 JOSD2 LHB HOXA1 YPEL4 SELENON CNOT1 EEF1D CENPQ GLRX NSFL1C ZNF415 RGL4 ULK2 HSPA4 IRF2 EMP2 PCNX1 GJA3 GPAT4 U2AF1L4 SLC11A1 SULT1C2 LRRC58 ZNF79 ASNSD1 DHRS7 MFNG CHURC1 ARFGEF2 LEPROT S100P CATSPER2 DUT CTSW MIX23 SRPRB FDX1 AMFR SQSTM1 BTN3A2 SEC61G CD55 RPS2 MILR1 PKNOX1 PM20D1 GCNT2 POLR1F RCHY1 LAMC1 STAT6 MLH3 MAPK9 TMC4 KIAA0753 TMEM170B ADAP1 MGME1 PPP2R5A EXOSC9 PDCD6 METTL9 CHST9 GGPS1 MR1 POLI GLTP MKRN1 NRP2 TAS2R14 ATF6 NR1D2 ZMAT2 ERAP2 NTN1 PDPN ADHFE1 HLA-DQB2 UBR2 SAP30BP EDDM3A CTNS ERAP1 HRH4 DR1 LSG1 TNFRSF10A RBM11 CCDC15 ZNF497 MC5R PDE3A HELB AFF4 MAPKAPK3 SUPT16H STMP1 NUDT7 WNT2B PLCL1 ESYT2 LYRM2 NUDT14 RNPEP TIGD7 SEC31B TPM1 SYNRG NEK6 RMDN1 KLK11 CC2D1B FECH HLA-B PITPNA TMOD1 RRP12 ABR LSM11 CIMIP6 RBP1 COPB1 GSAP GALNS DDX49 AMZ1 MAPK1IP1L F11R CCDC149 DYNLT5 SLC23A2 TMED9 RBBP6 LHFPL5 WDR6 ANKDD1A USE1 RPS9 CD47 SNX16 ZC2HC1A CPED1 HLA-C NTNG1 ZSWIM7 THBD NFATC1 FASTKD4 PAFAH1B2 RCVRN NDST1 SART3 NTF3 INIP ACTN1 ZSCAN32 FLNB CEP192 PRPSAP1 NT5DC3 EDN3 AP3S2 LEPR MRPS18C RNF14 PROSER2 MMP25 PCDHB9 EFCAB14 DGCR8 LDB2 NECAP1 DEPDC7 ZDHHC6 MED28 STX16 CYCS MPHOSPH6 MARCHF3 RPS23 FBXO28 NME4 HEXD SCAPER SLC45A4 ATG7 PEX5 ZGRF1 GPR37L1 LACC1 QKI EIF4EBP2 TAB1 PHF19 BEGAIN DCTN2 OR52A1 TMEM140 SPOUT1 SLFN5 XPNPEP3 MELTF DESI2 GSTM3 CHRM3 SPINK6 CDK19 PDZD8 PPY RIMS3 COMMD6 SF3A3 NFAM1 FCRL5 CYP26B1 CCDC30 DCBLD2 MAN2C1 CNOT12 YIPF5 C19orf12 GSN FOXA3 ZNF266 U2AF1 IRF6 GNAI1 TGOLN2 NSUN4 CERS5 LAMTOR5 DRICH1 SHLD1 SLC12A1 CYFIP1 RIF1 BBS7 TOGARAM2 CD1E DCSTAMP REX1BD ATG10 CEP68 SELL SDC1 PPP2R5E CYP39A1 PRUNE2 CD93 GSTT2 GNAI3 MRPL18 NAGK KLHL18 ENTPD6 PEX6 CFD SIRAL2 HDDC2 HM13 XRRA1 MKNK1 KANSL1 DIPK1A TMEM50A FN1 MAPK8 MRE11 C19orf25 SLC30A9 COXFA4 PUM3 OR7D2 SPTLC3 MAP1B HOXA3 SFT2D1 CARD8 KREMEN1 SERPINB7 SHKBP1 CLDND1 DUS2 CFAP20 EHD4 P2RX2 PASK CACNA1E MYO7A LRBA MTHFR AKR1C1 SYNM PLEK FKBP15 YTHDC1 INTS10 MRPL42 MFN2 ITGB3BP CBLN3 TNNI2 GRK4 ZFP57 APOC2 PSD3 LY6G5C CYP27B1 IRF5 SIGLEC16 CTH ARK2C AP3D1 SLC18A2 HSDL1 EFEMP2 RBP4 OR4D2 ZFP36L1 TMEM255B NUDT13 ATP23 LUZP1 NMB IFT52 FBN2 B3GLCT SLAMF9 ZNF263 ITGB2 CHI3L1 ANKLE2 ZBTB5 FDFT1 ZNF718 MTHFSD ARL16 PRKRIP1 VAMP4 MS4A14 TRAPPC13 CLEC12B VPS28 ASAH1 SPTBN5 ERICH4 TMEM45B OSTM1 MCMBP SLC15A2 CCDC125 CR1 VWDE C3AR1 RHBDL3 UVSSA MBTPS1 CD96 SMUG1 METTL5 SPSB2 KLB KDSR SLC2A8 MFAP5 NAAA NALF1 SERPINB6 HSD17B12 AAGAB HMBOX1 TMED6 KDM3B ATE1 NFYC UEVLD ATXN3 AGT C1orf21 DNAI7 DIP2B LYG1 RAD52 CNDP2 COQ8A IL18RAP POLE4 SP140L CHKA TMTC4 KRT34 HLA-DQA1 PCYT1A IQCB1 TAPBPL MAP3K7 TMEM204 GLB1L RPL15 MIER1 CAVIN3 EPHB4 CLEC12A CYP2S1 HS1BP3 TRIM35 INPP4A HBS1L DRC7 ZSCAN18 LY86 SUCO CLSTN3 UBE2Q1 MRNIP NLRP2 MED31 SEC61B THNSL2 DNAJC15 SOHLH2 CGGBP1 CHFR GINS4 ITGB1BP1 COL4A3 NPHP3 KAT6B OPTN BRD3 FBXO3 FAM227B GPR161 BTN2A2 MED10 TAF2 KPNA3 ABCC5 ZNF85 LRRC8B MEIS3 CHPT1 EFHB ATOH8 C1orf52 DCAF4 IRS1 CRY2 CDK12 RNASE4 ZNF641 KLHDC10 KLHL6 IFITM1 UMPS TOR1A ADCY3 NDUFA2 DHRS2 FAM219B PECAM1 SPATA20 DUSP16 LRRC19 CYBA LINS1 VPS53 MAPKBP1 TNPO1 NR2E3 TFAM ZNF83 PDLIM4 TAF1B HOXB2 MAPRE1 SNRNP40 HLA-DPA1 NUP50 METTL22 DCAF4L1 DCP2 CBS RNF32 DNAJB12 DCTN5
